Paper: PMC12446642
Source: Rummagene, which extracts columns of genes from supplementary tables. Genes are given as human symbols even where the study used another organism, and not in the table's order.

Column: main.nxml-Table_1-Protein_name
Genes (35): ADM, AGER, ANGPTL3, CCER2, CD160, CFC1, CFD, CGA, CHRDL1, CX3CL1, DCBLD2, FAM3C, FOLR1, FSTL1, GABARAP, GCNT1, GPR37, HIP1R, HLA-E, IFNGR1, IGFBP1, IGFBP4, MYOC, NBL1, NCR1, PALM2AKAP2, POLR2F, PTGDS, RNASET2, SCARF1, SCGB3A2, SHISA5, TNFRSF1B, TNFRSF4, VWC2L

Column: main.nxml-Table_1-Gene_name
Genes (37): ADM, AGER, ANGPTL3, CCER2, CD160, CD300A, CFC1, CFD, CGA, CHRDL1, CX3CL1, DCBLD2, FAM3C, FOLR1, FSTL1, GABARAP, GCNT1, GPR37, HIP1R, HLA-E, IFNGR1, IGFBP1, IGFBP4, MYOC, NBL1, NCR1, NPPB, PALM2AKAP2, POLR2F, PTGDS, RNASET2, SCARF1, SCGB3A2, SHISA5, TNFRSF1B, TNFRSF4, VWC2L

Column: mmc1.xlsx-Table_S6_Overlap_MR5E-8-Supplementary_Table6_Overlap_between_Cox_associated_proteins_and_MR-positive_proteins_with_a_MR_SNP-P_threshold_of_5E-8; mmc1.xlsx-Table_S6_Overlap_MR5E-8-Unnamed_3; mmc1.xlsx-Table_S6_Overlap_MR5E-8-Unnamed_6; mmc1.xlsx-Table_S7_Overlap_MR1E-5-Supplementary_Table7_Overlap_between_Cox_associated_proteins_and_MR-positive_proteins_with_a_MR_SNP-P_threshold_of_1E-5; mmc1.xlsx-Table_S7_Overlap_MR1E-5-Unnamed_3; and 1 more
Genes (592): ABCA2, ACAN, ACTA2, ACVRL1, ADAM12, ADAM22, ADAM23, ADAM8, ADAM9, ADAMTS1, ADAMTS15, ADGRB3, ADGRE1, ADGRE2, ADGRE5, ADM, AFM, AGER, AGR2, AGRN, AGRP, AHNAK, AHNAK2, ALCAM, AMBP, ANG, ANGPT2, ANGPTL1, ANGPTL3, ANGPTL4, ANGPTL7, ANXA5, APOA2, APOA4, AREG, ART3, ASGR1, ASGR2, ATRAID, AXL, B2M, B4GALT1, BAG3, BAMBI, BMPER, BSG, BTN2A1, BTN3A2, C1QA, CA12, CA14, CA4, CALB1, CALB2, CALCA, CALCB, CANT1, CAPG, CCDC80, CCER2, CCL14, CCL15, CCL16, CCL18, CCL21, CCL23, CCL25, CCL27, CCL3, CCN3, CCN4, CCN5, CD14, CD160, CD164, CD200, CD207, CD248, CD27, CD274, CD276, CD28, CD300A, CD300C, CD300E, CD300LF, CD300LG, CD302, CD34, CD38, CD4, CD46, CD48, CD5, CD55, CD58, CD59, CD7, CD70, CD72, CD74, CD79B, CD83, CD93, CD99, CD99L2, CDH1, CDH3, CDH6, CDNF, CDSN, CEACAM19, CEACAM21, CEACAM8, CELSR2, CES1, CFC1, CFD, CGA, CGREF1, CHCHD10, CHCHD6, CHGA, CHGB, CHI3L1, CHRDL1, CKAP4, CKB, CLC, CLEC10A, CLEC14A, CLEC1A, CLEC4D, CLEC5A, CLEC6A, CLEC7A, CLGN, CLMP, COL15A1, COL18A1, COL4A1, COL6A3, COL9A1, COLEC12, CPA4, CPXM2, CRELD1, CRELD2, CRHBP, CRIM1, CRIP2, CRTAM, CSF1, CSPG4, CST3, CST5, CST6, CSTB, CTHRC1, CTSB, CTSH, CTSL, CTSV, CTSZ, CX3CL1, CXADR, CXCL16, CXCL17, CXCL9, CYTL1, DCBLD2, DCN, DDAH1, DDR1, DKK3, DKK4, DLK1, DLL1, DPT, DPY30, DRAXIN, DSC2, DSG2, DSG3, DTNB, DTX3, EDA2R, EDN1, EFCAB14, EFEMP1, EFHD1, EFNA1, EFNA4, EFNB2, ELN, ENAH, ENDOU, EPHA1, EPHA2, EPHA4, EPHB4, EPHB6, EPS8L2, ESAM, ESM1, F2R, F3, FABP1, FABP2, FABP3, FABP4, FABP5, FABP6, FAM3B, FAM3C, FAM3D, FAS, FBLN2, FCER2, FCRL6, FGF23, FGF5, FGFR2, FLRT2, FLT1, FOLR1, FOLR2, FSTL1, FSTL3, GABARAP, GAS6, GCG, GCNT1, GDF15, GDNF, GFRA1, GFRA2, GFRA3, GGT5, GIPC2, GM2A, GPC1, GPHA2, GPIHBP1, GPR158, GPR37, GRN, GRP, GSN, GUCA2A, HAVCR1, HAVCR2, HIP1R, HLA-E, HNMT, HRC, HS6ST2, HSPA2, HSPB6, HSPG2, HYOU1, IFNGR1, IGF1R, IGFBP1, IGFBP2, IGFBP4, IGFBP6, IGFBP7, IGFBPL1, IGSF8, IL10, IL10RB, IL12B, IL12RB1, IL15, IL15RA, IL16, IL17C, IL17D, IL18BP, IL19, IL1R1, IL2RA, IL4R, IL6ST, INHBB, INSL4, ISM1, ITGB6, ITIH3, JAM2, JCHAIN, JUN, KAZALD1, KIAA0319, KIF1C, KIRREL2, KITLG, KLK10, KLK11, KLK14, KLK4, KLK6, KLK8, KLRB1, KLRD1, KLRK1, KRT19, LAG3, LAIR1, LAMA4, LAMP3, LAYN, LCN15, LCN2, LECT2, LEFTY2, LGALS1, LGALS3, LGALS4, LGALS9, LIFR, LILRA5, LILRB4, LMNB2, LMOD1, LPL, LRG1, LRP11, LTBP2, LTBP3, LTBR, LUZP2, LY6D, MAD1L1, MAMDC2, MANSC1, MATN2, MATN3, MB, MCAM, MDK, MEPE, MERTK, MFAP4, MFAP5, MIA, MMP10, MMP12, MMP3, MMP7, MOG, MSLN, MSMB, MSR1, MUC13, MXRA8, MYBPC1, MYL11, MYL3, MYOC, MZB1, NBL1, NCR1, NCR3LG1, NCS1, NDUFS6, NECTIN2, NECTIN4, NEFL, NELL1, NEO1, NOS1, NOTCH1, NOTCH2, NOTCH3, NPC2, NPDC1, NPHS1, NPPB, NPPC, NPTXR, NPY, NRP1, NRP2, NT5C1A, NUCB2, NXPH1, NXPH3, OBP2B, OCLN, OGFR, OGN, OPTC, OSCAR, PALM, PALM2AKAP2, PAM, PBXIP1, PCDH1, PCDH7, PCDHB15, PDCD1, PDCD1LG2, PDGFRA, PENK, PGA4, PGF, PGLYRP1, PHLDB1, PHOSPHO1, PI16, PI3, PIGR, PIK3IP1, PILRA, PILRB, PLA2G10, PLA2G1B, PLA2G2A, PLAUR, PLIN3, PNLIPRP1, PODXL2, POF1B, POLR2F, PPL, PPP1R14D, PRAP1, PREB, PRELP, PRG2, PRRT3, PRSS2, PRSS22, PRSS27, PRSS8, PSAP, PSAPL1, PTGDS, PTH1R, PTK7, PTPRF, PTPRN2, PTPRR, PTPRS, PYY, QPCT, RARRES1, RARRES2, RBFOX3, RBP2, RBP5, REG1A, REG1B, REG3A, REG4, RELT, REN, RETN, RGMA, RGMB, RNASE1, RNASE10, RNASE4, RNASE6, RNASET2, RNF149, ROR1, RSPO1, RSPO3, RTBDN, RTN4R, S100P, SBSN, SCARA5, SCARB2, SCARF1, SCARF2, SCG2, SCG3, SCGB1A1, SCGB3A2, SCGN, SCN4B, SCRG1, SDC1, SEL1L, SEMA3F, SEPTIN8, SERPINB8, SERPINF1, SEZ6L, SEZ6L2, SFRP1, SHISA5, SIGLEC1, SIGLEC10, SIGLEC5, SIGLEC6, SIGLEC8, SIRPA, SIRPB1, SLC39A14, SLC39A5, SLITRK1, SLITRK6, SLURP1, SMOC1, SMOC2, SNCG, SORCS2, SOST, SPARCL1, SPINK1, SPINK2, SPINK4, SPINK5, SPINK6, SPINT1, SPINT2, SPON1, SPON2, SPP1, SPRR3, ST3GAL1, ST6GAL1, STC1, STC2, SUSD4, SUSD5, SYT1, TACSTD2, TAFA5, TCL1A, TFF1, TFF2, TFF3, TGFA, TGFBR1, TGFBR2, TGFBR3, TGOLN2, THBD, THY1, TIMP1, TIMP4, TINAGL1, TMPRSS11D, TMSB10, TNC, TNF, TNFRSF10A, TNFRSF11A, TNFRSF11B, TNFRSF12A, TNFRSF13B, TNFRSF14, TNFRSF17, TNFRSF19, TNFRSF1A, TNFRSF1B, TNFRSF21, TNFRSF4, TNFRSF6B, TNFRSF8, TNFRSF9, TNFSF13, TNFSF13B, TREML2, ULBP2, UMOD, USP28, VASN, VCAM1, VCAN, VEGFB, VEGFD, VGF, VIT, VMO1, VSIG2, VSIG4, VWC2, VWC2L, WFDC12, WFDC2, WFIKKN2, WNT9A, XCL1, XG, YAP1

Column: mmc1.xlsx-Table_S6_Overlap_MR5E-8-Unnamed_1
Genes (204): ACADM, ADIPOQ, ADM, ADRA2A, AGER, AMOTL2, ANGPTL3, ARID3A, ATP6AP2, ATP6V1D, BCAT2, BLOC1S2, BPIFB2, BRAP, C1QTNF9, CA11, CA8, CACYBP, CAPS, CCAR2, CCER2, CD160, CD1C, CD300A, CDK5RAP3, CEACAM20, CEACAM3, CEND1, CEP112, CEP20, CERT1, CFC1, CFD, CGA, CHMP1A, CHMP6, CHRDL1, CIAPIN1, CIT, CLASP1, CLEC2L, CLU, CMIP, CNP, CNTNAP4, COMT, COPB2, CR2, CREG1, CRTAP, CSNK2A1, CX3CL1, CXCL13, CXCL3, DCBLD2, DCUN1D1, DENR, DNAJB1, DNMBP, DUSP3, ECSCR, EIF1AX, EPGN, ERC2, ESR1, EVI5, F9, FAM3C, FGF12, FGL1, FIS1, FOLR1, FSTL1, GABARAP, GAGE2A, GALNT10, GAS2, GAST, GBP4, GCNT1, GKN1, GLI2, GPR37, GSTA1, GYS1, HDAC8, HGFAC, HIP1R, HLA-DRA, HLA-E, HSD17B14, ICA1, ICAM3, IDUA, IFNAR1, IFNGR1, IFNW1, IGFBP1, IGFBP4, IGHMBP2, IMPA1, IMPG1, KIAA2013, KLHL41, KLK7, KRT18, LRP2BP, LSM1, LTB, LY9, LYN, MAN1A2, MAN2B2, MAPK13, MED21, MICALL2, MORF4L2, MPRIP, MRC1, MTHFD2, MYO6, MYOC, NAA80, NARS1, NBL1, NCLN, NCR1, NDST1, NFATC3, NFX1, NPR1, NTF4, OTOA, PAFAH2, PALM2AKAP2, PARD3, PCNA, PDXDC1, PLCB1, PLXDC2, PNPT1, POLR2F, POMC, PPM1B, PPM1F, PPME1, PPP1R14A, PPT1, PPY, PRKAB1, PRKD2, PRKG1, PSG1, PTGDS, PTPN9, RAB39B, RANGAP1, RBM25, RNASEH2A, RNASET2, RNF168, RNF4, RP2, SATB1, SCARF1, SCGB3A2, SELENOP, SEMA3G, SERPINA7, SERPING1, SFRP4, SFTPD, SHISA5, SIRT1, SLAMF1, SLC51B, SMPDL3A, SNAP23, SNAP25, SPRING1, SPRR1B, SRPK2, SSH3, ST8SIA1, STOML2, SUOX, SYAP1, TMPRSS11B, TNFRSF1B, TNFRSF4, TNFSF8, TPR, TRIM58, TSC22D1, TSPAN7, TXK, TXN, UBAC1, UBE2B, UBE2Z, VSTM2B, VTCN1, VWC2L, WIF1

Column: mmc1.xlsx-Table_S6_Overlap_MR5E-8-Unnamed_4
Genes (183): ACADM, ADAMTSL4, ADCYAP1R1, ADIPOQ, ADM, ADRA2A, AGER, AKT2, AMOTL2, ANKMY2, AP3B1, ARHGEF12, ATP6AP2, ATP6V1D, BLOC1S2, BLVRB, BRAP, BTN2A1, C7, C9orf40, CA1, CA8, CACNB3, CACYBP, CAPS, CASP3, CC2D1A, CCAR2, CCDC134, CCL21, CD69, CEACAM20, CEP20, CGA, CHMP1A, CHMP6, CIAPIN1, CLASP1, CLEC2L, CLSTN1, CNP, CNTNAP4, COL1A1, COPB2, CPA1, CR2, CRADD, CRTAP, CTSB, CXCL3, DARS1, DBNL, DCUN1D1, DENR, ECSCR, EFCAB14, EIF1AX, EIF4B, EIF4E, ELOB, ERC2, ESAM, ESR1, EVI5, FASLG, FIS1, FLI1, FLT3LG, GABARAP, GAGE2A, GAS6, GFAP, GLI2, GMPR2, GRAP2, HDAC8, HEPH, HLA-DRA, HLA-E, IDUA, IL12A, IL12B, IL16, IL36A, IL9, IMPA1, ISM2, ITPRIP, KIAA2013, KIF1C, KIRREL2, KLHL41, KRT19, L3HYPDH, LRP1, LRP2, LRP2BP, LSM1, LYN, LZTFL1, MAN2B2, MAP4K5, MAPK13, MBL2, MED21, MEGF11, MITD1, MORF4L2, MRC1, MYOC, NAA80, NCLN, NCR1, NDRG1, NFATC3, NPR1, NPTX1, NUMB, PCNA, PDXDC1, PI16, PIKFYVE, PLCB1, PLXDC2, PNPT1, POMC, PPIB, PPM1B, PPM1F, PPP1R2, PPT1, PPY, PRKD2, PROCR, PSG1, PTPN9, RAB39B, RANGAP1, RBM25, RELB, RNASEH2A, RNASET2, RNF168, RNF4, S100G, SATB1, SEMA3G, SERPINA7, SEZ6, SFRP4, SFTPD, SLC16A1, SLC51B, SMAD1, SMOC2, SMPDL3A, SNCA, SPRING1, SPRR1B, SRPK2, SSH3, ST13, ST8SIA1, STOML2, SUOX, SYAP1, TEF, TEX101, TMCO5A, TMPRSS11B, TMPRSS15, TNFRSF1B, TNFRSF9, TSC22D1, TSPAN7, TXK, UBE2B, USO1, USP8, VPS37A, VSTM2B, YES1, ZHX2

Column: mmc1.xlsx-Table_S6_Overlap_MR5E-8-Unnamed_7
Genes (163): ACRBP, ADGRG1, ADIPOQ, AIF1, ALMS1, ANXA10, APOL1, ARHGEF5, ARID3A, ARL2BP, ARNT, ARTN, ATP6V1D, BAMBI, BCAT2, BLOC1S2, C1QTNF9, C5, C8B, CA13, CACNB1, CAPS, CCAR2, CCER2, CD164L2, CD1C, CD200R1, CD300C, CD86, CDH15, CEACAM3, CEND1, CFC1, CGA, CHM, CHRDL1, CLC, CLIC5, CNTNAP4, COL15A1, COL28A1, COMT, CR2, CREG1, CSNK2A1, CX3CL1, CXCL13, CYTH3, DBI, DCBLD2, DDI2, DDR1, DTX2, ENTR1, ERBB2, ERC2, FAM3C, FH, FOLR1, FOXJ3, GABARAP, GAST, GBP6, GET3, GLI2, GNPDA1, GZMB, HDAC8, HGFAC, HLA-E, HS6ST2, ICAM3, IDUA, IFI30, IFNAR1, IFNW1, IGFBP4, IGFBP7, IL1A, IL31RA, IL36R, ITGA11, ITIH3, JCHAIN, KIR2DL2, KLK11, KYNU, LILRB1, LRFN2, LY96, MDGA1, MED21, MFAP3L, MICB, MMP15, MPRIP, MTHFD2, MZB1, NDST1, NMNAT1, NPR1, NT5E, NTF4, OMP, OPTC, OTOA, PALM2AKAP2, PCARE, PDXDC1, PGA4, PLCB1, PM20D1, PNPT1, PPP1R14A, PPY, PRAME, PRKAB1, PSMD9, RAB39B, RANGAP1, RIPK4, RNF4, RNF43, RNF5, RP2, RUVBL1, SAT1, SCARB1, SELENOP, SEMA6C, SERPINI1, SERPINI2, SFTPD, SIL1, SLAMF1, SLC4A1, SMPD1, SMPDL3B, SNAP25, SNX2, SPINK6, SPRR3, SSH3, STX6, TDRKH, TGFBR2, THAP12, THBS4, TMPRSS11B, TNFRSF1A, TNFRSF1B, TNFSF14, TNR, TNXB, TRIM58, TSPAN7, TXK, UBAC1, UBE2B, VWC2L, WIF1, ZNRD2, ZP3

Column: mmc1.xlsx-Table_S7_Overlap_MR1E-5-Unnamed_1
Genes (171): ABHD14B, ABRAXAS2, ACADM, ACRBP, ADA2, ADAM9, ADAMTSL2, ADH1B, ADH4, ADIPOQ, ADRA2A, AGER, AIF1, ATP1B3, B2M, B4GAT1, BAG4, BMAL1, BPIFB2, BTN2A1, C1QTNF9, CALB1, CALCA, CAPS, CCL21, CCL22, CCL3, CD160, CD1C, CD207, CD3D, CD55, CD59, CDK5RAP3, CFB, CFC1, CHAD, CLASP1, CLC, CLEC3B, COL15A1, COL2A1, COL4A1, COMT, COX6B1, CPVL, CR2, CSNK2A1, CTSB, CTSD, DBN1, DDX25, DHPS, DLK1, DLL4, DNAJB1, ECM1, ERBB4, EXTL1, FGL1, FKBP7, FSTL3, FTCD, GABARAP, GAS2, GAST, GCNT1, GKN1, GPNMB, GPR37, GRP, GSTA1, HDAC8, HIP1R, HLA-DRA, HLA-E, HMOX2, HS6ST2, HSD17B14, HSPG2, HYOU1, ICAM3, IDUA, IGF2R, IGFBP1, IGSF9, IL10, IL18R1, IL5RA, INPP1, ITGAL, KIT, KRT18, KYNU, LEPR, LILRB1, LRP2BP, LTA, LTBR, LY9, MAN1A2, MAN2B2, MED21, METAP1D, METAP2, MFAP3, MFAP3L, MMUT, MORF4L2, MPIG6B, MPO, MRC1, MYOC, NBL1, NCR1, NFATC3, NFYA, NPTX1, OMP, PAK4, PALM2AKAP2, PAMR1, PDIA5, PDZD2, PLA2G15, PLXDC2, PMCH, PNPT1, PPY, PREB, PRRT3, PSG1, RAB37, RAB3GAP1, REG3A, RNASE3, RNASE6, RNASET2, S100G, SCARF1, SEMA3G, SEMA7A, SERPINI1, SESTD1, SFTPD, SIGLEC10, SIGLEC9, SIRT1, SIRT5, SLC1A4, SLK, SMPDL3B, SNAP25, SPP1, ST8SIA1, SUOX, TCOF1, TEK, TGFBR2, TNFRSF1A, TNFRSF1B, TNFRSF4, TNFRSF8, TNFRSF9, TNFSF8, TPBGL, TRAF3, TTN, WASL, WIF1, ZCCHC8

Column: mmc1.xlsx-Table_S7_Overlap_MR1E-5-Unnamed_4
Genes (162): ACADM, ADA2, ADAMTSL4, ADH1B, ADIPOQ, ADRA2A, AFP, AGER, AIF1, AP3S2, ARF6, ARFIP1, ASAH1, ATP1B3, ATXN10, B4GAT1, BAG4, BLVRB, BSND, BTN2A1, C2CD2L, C9orf40, CA3, CABP2, CACNB3, CALY, CANT1, CAPS, CBX2, CCL3, CD160, CD207, CD22, CD27, CDC27, CDK5RAP3, CEACAM20, CFB, CFC1, CLC, CNTNAP4, COL1A1, CPE, CR2, CTSB, CTSD, CUZD1, CXCL9, DGCR6, DLG4, DNAJA1, DNAJB6, EFCAB14, EFNA4, EIF4G3, FAP, FASLG, FCER1A, FLT3LG, FSTL3, GABARAP, GAS2, GAS6, GAST, GCNT1, GFAP, GGA1, GGT5, GID8, GKN1, GNPDA2, GRP, GSTA1, GSTT2B, GTPBP2, HDAC8, HDAC9, HLA-DRA, HLA-E, HSPA2, IDUA, IL10, IL12A, IL2RA, IL32, ITGAL, ITGB7, KIRREL2, LAMTOR5, LAYN, LEPR, LGALS1, LRP1, LTBR, LY9, MAN1A2, MAP2, MED21, MFAP3, MMP13, MOG, MORF4L2, MRC1, MRPL52, MYOC, MYOM3, NCR1, NFATC3, NPTX1, OMD, PAFAH1B3, PAK4, PAMR1, PCSK7, PDCD1, PDIA5, PI16, PLXDC2, PNPT1, POLR2F, PRDX5, PRELP, PSG1, PTK7, RAB37, RARRES2, RASGRF1, RCC1, RNASE6, RNASET2, S100G, SCARF1, SEMA3G, SEMA7A, SERPINA9, SERPINB5, SFTPD, SHH, SIGLEC10, SIRT1, SKIC2, SMPDL3B, SNCA, SPP1, ST8SIA1, STXBP1, SUOX, SYT1, TGFBR2, THY1, TMED1, TNFRSF1B, TNFRSF8, TNFRSF9, TNFSF8, TRAF3, TREML2, TSNAX, TTN, WASL, WIF1, WNT9A

Column: mmc1.xlsx-Table_S7_Overlap_MR1E-5-Unnamed_7
Genes (169): ABHD14B, ABRAXAS2, ACRBP, ACTA2, ADA2, ADH1B, ADIPOQ, ADM, AIF1, AKT3, ALDH1A1, APOE, APOL1, ARHGEF5, ATF2, ATP6V1F, ATXN10, B2M, BAMBI, BMAL1, BSG, C1QTNF9, C9orf40, CA1, CA13, CALB1, CALCA, CAPS, CCER2, CD164L2, CD1C, CD200, CD200R1, CD55, CD59, CD74, CD86, CDH15, CFB, CFC1, CLASP1, CLEC1A, CLEC3B, COL15A1, CSNK2A1, CTSD, DBI, DCTN2, DDR1, DDX25, DLL4, DMP1, DNAJB1, ECM1, EPB41L5, EPS8L2, EVPL, EXTL1, FCAMR, FCAR, FDX1, FGL1, FKBP7, FKBPL, FNTA, FSTL3, GABRA4, GAST, GET3, GMPR, GPIHBP1, GPR37, GRP, GSAP, GZMB, HDAC8, HDGFL2, HGFAC, HLA-DRA, HLA-E, HMGCL, HMOX2, HS6ST2, HSPG2, ICAM3, ICAM4, IDUA, IFI30, IFNAR1, IFNGR1, IGF2R, IGSF9, IL2RG, IL31RA, ITGA11, JCHAIN, KIR2DL2, KRT17, KYNU, LEPR, LILRB1, LPCAT2, LRP2BP, MDGA1, MED21, METAP1D, MFAP3, MICB, MORF4L2, MPIG6B, MYL4, NBL1, NFKB2, NPHS2, OCLN, PAK4, PALM2AKAP2, PBXIP1, PCARE, PCBD1, PDE1C, PDZD2, PLA2G15, PLA2G7, PLEKHO1, PM20D1, PMCH, PNPT1, PPP1R14A, PPY, PREB, PSPN, PTGDS, RAB3GAP1, RBP7, REG3A, RELB, RIPK4, RNASE3, RNASE6, RTBDN, RUVBL1, SCRG1, SEMA3F, SEPTIN7, SERPINI2, SFTPD, SIGLEC10, SIGLEC9, SIRT5, SLK, SMC3, SMPD1, STK24, SUOX, TARM1, TDRKH, TGFBR2, TNFRSF1A, TNFRSF1B, TPBGL, TSPAN15, TTN, TYRO3, UBE2Z, UPB1, WIF1, XG, ZP3

Column: mmc1.xlsx-Table_S8_MR_sensitivity-Supplementary_Table_8_Sensitivity_Analysis_of_MR_for_Key_Proteins; mmc1.xlsx-Table_S8_MR_sensitivity-Unnamed_7; mmc1.xlsx-Table_S8_MR_sensitivity-Unnamed_13; mmc1.xlsx-Table_S8_MR_sensitivity-Unnamed_20; mmc1.xlsx-Table_S8_MR_sensitivity-Unnamed_26; and 2 more
Genes (36): ADM, AGER, ANGPTL3, CCER2, CD160, CD300A, CFC1, CFD, CGA, CHRDL1, CX3CL1, DCBLD2, FAM3C, FOLR1, FSTL1, GABARAP, GCNT1, GPR37, HIP1R, HLA-E, IFNGR1, IGFBP1, IGFBP4, MYOC, NBL1, NCR1, PALM2AKAP2, POLR2F, PTGDS, RNASET2, SCARF1, SCGB3A2, SHISA5, TNFRSF1B, TNFRSF4, VWC2L

Column: mmc1.xlsx-Table_S9_Colocalization_analys-Supplementary_Table_9_Regional_Manhattan_plot_of_associations_of_SNPs_with_37_proteins_locus
Genes (35): ADM, AGER, ANGPTL3, CCER2, CD160, CD300A, CFC1, CFD, CGA, CX3CL1, DCBLD2, FAM3C, FOLR1, FSTL1, GABARAP, GCNT1, GPR37, HIP1R, HLA-E, IFNGR1, IGFBP1, IGFBP4, MYOC, NBL1, NCR1, PALM2AKAP2, POLR2F, PTGDS, RNASET2, SCARF1, SCGB3A2, SHISA5, TNFRSF1B, TNFRSF4, VWC2L
